Paper: PMC12480533
Source: Rummagene, which extracts columns of genes from supplementary tables. Genes are given as human symbols even where the study used another organism, and not in the table's order.

Column: 41467_2025_63616_MOESM1_ESM.pdf-3-Primer
Genes (8): ATP13A2 ATP2C1 GAPDH SLC39A14 SLC39A8 SLC40A1 TERF1 TMEM165

Column: 41467_2025_63616_MOESM4_ESM.xlsx-Fig_S1a_c-m_o-s-Unnamed_16
Genes (5): ATP13A2 ATP2C1 SLC30A10 SLC40A1 TMEM165
